Paper: PMC12961766
Source: Rummagene, which extracts columns of genes from supplementary tables. Genes are given as human symbols even where the study used another organism, and not in the table's order.

Column: v1.xml-Table_1-Primer_Target
Genes (7): GFAP, LRRC8A, LRRC8B, LRRC8C, LRRC8D, LRRC8E, WNK1
